Paper: PMC3500165
Gene lists read by software from the paper's tables and supplementary files (Rummagene). Names were converted to human gene symbols, whatever the organism studied; row order is not kept.

Column: 1479-7364-4-5-353.nxml--Search_term_migration
Genes (6): PGK1 NUDC SMAD3 RAC1 DCX MIF
